Source: Rummagene, which extracts columns of genes from supplementary tables. Genes are given as human symbols even where the study used another organism, and not in the table's order.

Genes (5): PAGR1, STAG1, STAG2, STAG3, TMEM11
Column: biomolecules-12-01819.nxml--Abbreviation
Caption: of the T21 and pyrazole combination, we used nine clinical and reference bacterial strains, (**Table 1**)  Bacterial strains tested against SAM1, AM1, and their combination with T21PM1EC1PA1SA1SA2SA3ECATTCPAATTCSAATTC

Paper: PMC9776004
